Source: Rummagene, which extracts columns of genes from supplementary tables. Genes are given as human symbols even where the study used another organism, and not in the table's order.

Genes (7): FOXM1, VIRMA, ENO1, HK2, GAPDH, LDHA, YTHDF1
Column: 10565_2024_Article_9904.nxml-Table_1-Gene

Paper: PMC11282141
